Paper: PMC4302162
Gene lists read by software from the paper's tables and supplementary files (Rummagene). Names were converted to human gene symbols, whatever the organism studied; row order is not kept.

Column: v1.xml-Table_2-Unnamed_1
Genes (5): ANTXR2, ERAP1, ERAP2, EYS, ICOSLG
